Paper: PMC11389501
Gene lists read by software from the paper's tables and supplementary files (Rummagene). Names were converted to human gene symbols, whatever the organism studied; row order is not kept.

Column: 12885_2024_12871_MOESM1_ESM.docx-0-Human_Primers
Genes (12): CCL18 CCL22 MMP9 CD163 CD209 GAPDH CCL2 CD80 MRC1 IL10 CD68 CD86
